Paper: PMC11229220
Source: Rummagene, which extracts columns of genes from supplementary tables. Genes are given as human symbols even where the study used another organism, and not in the table's order.

Column: 13046_2024_3090_MOESM4_ESM.docx-0-Table_S1_Cycle_threshold_Ct_values_of_healthy_donors
Genes (9): HDAC10, HDAC11, HDAC2, HDAC3, HDAC4, HDAC5, HDAC6, HDAC8, HDAC9
